Source: Rummagene, which extracts columns of genes from supplementary tables. Genes are given as human symbols even where the study used another organism, and not in the table's order.

Genes (14): BRAF, CD274, CDKN2A, CTLA4, HAVCR2, LAG3, MC1R, MIA, MITF, NRAS, PRAME, TERT, TRPM1, YBX1
Column: dermatopathology-12-00031.nxml-Table_1-Gene

Paper: PMC12452718
